Paper: PMC5354851
Gene lists read by software from the paper's tables and supplementary files (Rummagene). Names were converted to human gene symbols, whatever the organism studied; row order is not kept.

Column: oncotarget-08-4530-s002.docx-0-
Caption: 36 down-regulated (p-value < 0.05 and FC <−2.0) protein-coding transcripts in the ameloblastoma samples (**Supplementary Table S1**)
Genes (118): ABCC5 ADAM12 AHCYL2 AK2 AKR1B10 AKR1C2 AMTN ANKRD36 ANKRD36B ANXA9 AQP3 ARGLU1 ARL17A ARL17B ATP1A1 BAMBI BNC2 CABLES1 CDH3 CEMIP2 CHD3 CLSTN1 CNFN CRCT1 CSTA CXCL12 DDX17 DENND2B DLG5 DLX3 DUSP6 EGR1 ENTPD7 ETV4 FAM25A FAM25C FAT1 FOS FOXP1 FZD7 FZD8 GBP4 GLI3 GPX3 GRIP1 HNRNPA1 IFT172 IGF2BP2 IRF6 IRS2 ITGA2 ITGB5 KIAA1217 KLHL38 KLHL42 KRT1 KRT19 KRT8 LAMB1 LUC7L3 LY6G6C MALL MANSC4 MAP2 ME1 MMP14 MOXD1 MYLK4 NCCRP1 NET1 NQO1 NRP2 NT5C1A OR2A7 PHKG1 PHLDA1 PITX2 PLBD1 PLEKHG1 PLXDC2 PNISR PPL PTHLH PTPRU PXDN RDH10 RNF43 S100A12 S100A8 SAT1 SETBP1 SFPQ SLC39A14 SLC7A8 SLURP1 SMN1 SNRNP70 SOX9 SPINK7 SPON1 SPRR1A SPRR2A SPRR2B SPRR2D SPRR2E SPRY1 SQOR SULF1 SULT2B1 TBC1D9 TGM3 TMTC1 TSHZ2 TUG1 TUSC3 YAP1 ZNF462 ZNF609
